Paper: PMC12434029 (part 2 of 2)
Source: Rummagene, which extracts columns of genes from supplementary tables. Genes are given as human symbols even where the study used another organism, and not in the table's order.

Column: Table4.xlsx-CM_and_evs_DMEM_Venn_table-T_ids
Genes (1455): A1BG, A2M, A2ML1, AARS1, ABCB6, ABHD14B, ABI3BP, ABRACL, ACAA2, ACLY, ACP1, ACP2, ACTB, ACTBL2, ACTG1, ACTN1, ACTN2, ACTN3, ACTN4, ACTR2, ACTR3, ADA, ADAM10, ADAM12, ADAM17, ADAM9, ADAMTS12, ADAMTS2, ADAMTS20, ADAMTS7, ADAMTSL1, ADAR, ADGRE5, ADH5, ADIPOQ, ADM, ADSS2, AEBP1, AFM, AFP, AGA, AGRN, AHCY, AHNAK, AHNAK2, AHR, AHSA1, AHSG, AK1, AK2, AKAP12, AKR1A1, AKR1B1, AKR1C3, ALAD, ALB, ALCAM, ALDH16A1, ALDH1A3, ALDH5A1, ALDH9A1, ALDOA, ALDOC, ALOX12B, ALOXE3, ALYREF, ANGPTL2, ANKHD1, ANP32A, ANP32B, ANPEP, ANTXR1, ANXA1, ANXA11, ANXA2, ANXA4, ANXA5, ANXA6, ANXA7, AP1M1, AP2A1, AP2B1, AP2M1, AP2S1, APEH, APEX1, API5, APLP2, APOA1, APOB, APOC3, APOD, APOH, APP, APRT, ARCN1, ARF4, ARG1, ARHGAP1, ARHGDIA, ARL8B, ARPC1B, ARPC2, ARPC3, ARPC4, ARPC5L, ARSA, ARSB, ASAH1, ASNS, ASPH, ASPN, ASPRV1, ATG2A, ATIC, ATOX1, ATP1A1, ATP1B3, ATP2B1, ATP2B4, ATP5F1A, ATP5F1B, ATP6AP1, ATP6AP2, ATP6V0D1, ATP6V1B2, ATRN, AXL, AZGP1, B2M, B4GALT1, B4GAT1, BAG2, BAG3, BANF1, BASP1, BCAT1, BGN, BLMH, BLNK, BMP1, BMPER, BOLA2B, BSG, BST1, BTD, BZW1, C16orf82, C1QB, C1QBP, C1QTNF3, C1QTNF5, C1R, C1RL, C1S, C2, C3, C5, C9, CACYBP, CAD, CALB2, CALD1, CALHM5, CALML3, CALML5, CALR, CALU, CAND1, CANT1, CANX, CAP1, CAPG, CAPN1, CAPN2, CAPNS1, CAPRIN1, CAPZA1, CAPZB, CARS1, CASK, CASP14, CASS4, CAST, CAT, CAV1, CAVIN1, CAVIN3, CBR1, CC2D2B, CCDC124, CCDC80, CCL2, CCN1, CCN2, CCN5, CCT2, CCT3, CCT4, CCT5, CCT6A, CCT7, CCT8, CD109, CD151, CD248, CD44, CD47, CD55, CD59, CD63, CD81, CD9, CD99, CD99L2, CDC27, CDC37, CDC42, CDH11, CDH13, CDH2, CDSN, CDV3, CEMIP, CEP131, CFAP45, CFB, CFD, CFH, CFI, CFL1, CFL2, CHCHD3, CHID1, CHPF, CIRBP, CKAP4, CLDN11, CLEC11A, CLEC3B, CLIC1, CLIC4, CLN5, CLP1, CLPP, CLPX, CLSTN1, CLTA, CLTB, CLTC, CLU, CMPK1, CNDP2, CNN2, CNN3, CNOT12, CNPY2, CNTN3, COL10A1, COL11A1, COL11A2, COL12A1, COL13A1, COL14A1, COL15A1, COL16A1, COL18A1, COL1A1, COL1A2, COL23A1, COL2A1, COL3A1, COL4A1, COL4A2, COL4A4, COL4A5, COL5A1, COL5A2, COL5A3, COL6A1, COL6A2, COL6A3, COL6A5, COL7A1, COL8A1, COL9A1, COLEC12, COLGALT1, COLGALT2, COMP, COPA, COPB1, COPB2, COPE, COPS2, COPS6, COPZ1, CORO1C, COTL1, COX17, CP, CPA4, CPE, CPNE1, CPNE3, CPQ, CRABP2, CRELD2, CRK, CRKL, CRTAP, CRYZ, CS, CSE1L, CSF1, CSPG4, CST3, CST6, CSTA, CSTB, CTBS, CTDSP2, CTH, CTHRC1, CTNNA1, CTNNB1, CTNND1, CTSA, CTSB, CTSC, CTSD, CTSF, CTSH, CTSL, CTSV, CTSZ, CUTA, CXCL12, CYB5R3, CYCS, CYFIP1, CZIB, DAG1, DARS1, DBI, DBN1, DCD, DCN, DCTN2, DDAH1, DDAH2, DDB1, DDT, DDX23, DENND2A, DERA, DHX57, DKK3, DLD, DLST, DMBT1, DNAJB11, DNAJC3, DNAJC8, DNASE2, DNM1, DNPEP, DPF2, DPP3, DPP4, DPP7, DPT, DPYSL2, DPYSL3, DSC1, DSC3, DSG1, DSP, DST, DSTN, DYNC1H1, DYNC1I2, DYNC1LI2, DYRK4, ECH1, ECHS1, ECI1, ECM1, EDEM2, EDIL3, EEF1A1, EEF1B2, EEF1D, EEF1G, EEF2, EFEMP1, EFEMP2, EFHD2, EHD1, EHD2, EHD4, EIF2A, EIF2B4, EIF2S1, EIF2S2, EIF3B, EIF3H, EIF3L, EIF4A1, EIF4B, EIF4EBP1, EIF4G1, EIF4H, EIF5A, ELN, ELOB, ELOC, EMILIN1, EMILIN2, EML6, ENG, ENO1, ENOPH1, ENPP1, ENPP2, EPB41L2, EPB41L3, EPHA2, EPPK1, EPRS1, EPS8L2, ERAP1, ERO1A, ERP29, ERP44, ETFA, EVA1A, EVPL, EWSR1, EXT1, EXT2, EXTL2, EZR, F10, F5, FABP5, FAH, FAHD1, FAM184B, FAM20A, FAM3C, FAP, FARP1, FASN, FAT1, FBLN1, FBLN2, FBLN5, FBN1, FBN2, FDPS, FECH, FERMT2, FGA, FGD6, FGF7, FGFR1, FH, FKBP10, FKBP14, FKBP1A, FKBP2, FKBP3, FKBP4, FKBP7, FKBP9, FLG, FLG2, FLNA, FLNB, FLNC, FLOT1, FLOT2, FMOD, FN1, FNDC1, FRMPD1, FSCN1, FST, FSTL1, FTH1, FUBP1, FUBP3, FUCA2, FUS, FZR1, G3BP1, G3BP2, G6PD, GAA, GALNS, GALNT1, GALNT10, GALNT2, GALNT5, GANAB, GAPDH, GARS1, GAS6, GBA1, GBE1, GC, GDF6, GDI1, GDI2, GDPD3, GFOD2, GFPT1, GGCT, GGH, GLA, GLB1, GLIPR2, GLO1, GLOD4, GLRX, GLRX3, GLUD1, GLUL, GM2A, GMFB, GNA11, GNAI2, GNAI3, GNAS, GNB1, GNB2, GNG12, GNPDA1, GNPTG, GNS, GOLM1, GOT1, GOT2, GPC1, GPI, GPNMB, GREM1, GRN, GSDMA, GSN, GSR, GSS, GSTO1, GSTP1, GYG1, H1-4, H1-5, H2BC26, H3-7, H4C16, H6PD, HAL, HAPLN1, HAPLN3, HARS1, HAS2, HBA2, HBB, HDGF, HDGFL3, HEBP2, HEG1, HEPH, HEXA, HEXB, HGS, HK1, HLA-A, HLA-C, HMCN1, HMGA1, HMGB1, HMGB2, HMGN2, HNRNPA1, HNRNPA2B1, HNRNPA3, HNRNPAB, HNRNPC, HNRNPD, HNRNPDL, HNRNPF, HNRNPH1, HNRNPK, HNRNPR, HNRNPU, HNRNPUL2, HOATZ, HP, HPRT1, HPX, HRNR, HSD17B10, HSP90AA1, HSP90AB1, HSP90B1, HSPA13, HSPA4, HSPA5, HSPA8, HSPA9, HSPB1, HSPD1, HSPE1, HSPG2, HSPH1, HTRA1, HYOU1, IDE, IDH1, IDH2, IFITM3, IFT25, IGF1R, IGF2R, IGFBP3, IGFBP4, IGFBP5, IGFBP6, IGFBP7, IGSF8, IL1RAP, IL6, ILF2, ILF3, IMP4, IMPDH2, INHBA, INO80, IPO5, IPO7, IQGAP1, ISLR, ITGA11, ITGA2, ITGA3, ITGA4, ITGA5, ITGAV, ITGB1, ITGB5, ITGB6, ITGBL1, ITIH1, ITIH2, ITIH3, IVL, JAKMIP3, JCHAIN, JPT1, JPT2, JUP, KANK1, KARS1, KCTD12, KHSRP, KIAA0319L, KIF3A, KITLG, KLK7, KPLCE, KPNA3, KPNB1, KPRP, KREMEN2, KRT1, KRT10, KRT13, KRT14, KRT15, KRT16, KRT17, KRT19, KRT2, KRT23, KRT24, KRT25, KRT27, KRT31, KRT32, KRT33A, KRT33B, KRT34, KRT4, KRT5, KRT6A, KRT6B, KRT71, KRT72, KRT74, KRT76, KRT77, KRT78, KRT79, KRT80, KRT82, KRT85, KRT86, KRT9, KRTAP16-1, KRTAP3-1, LACRT, LAMA1, LAMA2, LAMA4, LAMB1, LAMB2, LAMC1, LAMP1, LAMP2, LAMTOR1, LAMTOR3, LAMTOR5, LASP1, LCN1, LDHA, LDHAL6B, LDHB, LGALS1, LGALS3, LGALS3BP, LGALS7B, LGMN, LILRB5, LIN7C, LIPA, LMAN2, LMCD1, LMNA, LMNB1, LMNB2, LMO7, LMTK1, LORICRIN, LOX, LOXL1, LOXL2, LPAR1, LPP, LRG1, LRP1, LRPAP1, LRRC15, LRRFIP1, LTA4H, LTBP1, LTBP2, LTF, LUM, LYPD3, LYST, LYZ, MACF1, MACROH2A1, MAGOH, MAMDC2, MAN1A1, MAN1B1, MAN2A1, MAN2B2, MANBA, MANF, MAP1A, MAP1B, MAP4, MAP4K4, MAPK1, MAPK15, MAPRE1, MARCKS, MARCKSL1, MASP1, MAT2A, MCCC1, MCFD2, MDH1, MDH2, ME1, MEGF8, METRNL, MFAP2, MFAP4, MFAP5, MFGE8, MFSD1, MGAT1, MGAT2, MIEN1, MIF, MME, MMP1, MMP11, MMP14, MMP19, MMP2, MMP3, MOB1B, MOXD1, MPZL1, MRC2, MRGPRF, MSN, MTAP, MTDH, MTPN, MUC5AC, MUCL1, MVP, MXRA5, MXRA7, MXRA8, MYADM, MYDGF, MYH9, MYL6, MYO10, MYO1C, MYO5B, MYOF, MYT1L, NAA15, NACA, NAGK, NAGLU, NANS, NARS1, NAXE, NBL1, NCCRP1, NCSTN, NDNF, NDST1, NEDD8, NENF, NEO1, NES, NFASC, NIBAN1, NIBAN2, NID1, NID2, NIF3L1, NIPSNAP3A, NLN, NME1, NME2, NNMT, NONO, NOP2, NPC1, NPC2, NPEPPS, NPM1, NRAS, NRDC, NRP1, NRP2, NSFL1C, NT5E, NUCB1, NUCB2, NUCKS1, NUCLEOLIN, NUDC, NUDT13, NUDT5, NUTF2, OAF, OGN, OLFM1, OLFML1, OLFML2B, OLFML3, OMD, ORM1, OS9, OTUB1, OXCT1, P3H1, P4HA1, P4HA2, P4HB, PA2G4, PABPC1, PAFAH1B1, PAFAH1B2, PAICS, PAM, PAMR1, PAPPA, PARK7, PARP4, PARVA, PC, PCBP1, PCBP2, PCDH18, PCDHA8, PCMTD2, PCNA, PCOLCE, PCSK5, PCSK9, PCYOX1, PDAP1, PDCD5, PDCD6, PDCD6IP, PDGFD, PDGFRB, PDGFRL, PDIA3, PDIA4, PDIA6, PEA15, PEBP1, PEPD, PFAS, PFDN4, PFKP, PFN1, PFN2, PGAM1, PGD, PGK1, PGLS, PGM1, PGM2, PGM3, PHGDH, PI16, PICALM, PIGR, PIK3IP1, PIN4, PIP, PITPNB, PKD2L1, PKM, PKP1, PLA2G15, PLAU, PLAUR, PLBD2, PLEC, PLIN3, PLOD1, PLOD2, PLOD3, PLP2, PLPP3, PLS3, PLSCR3, PLTP, PLXDC2, PLXNB2, PM20D1, PNP, PODN, POF1B, POFUT1, POFUT4, POPDC1, POSTN, PPA1, PPARD, PPIA, PPIB, PPIC, PPIL1, PPIL3, PPL, PPP1CB, PPP1R14B, PPP1R3F, PPP2R1A, PPP3R1, PPP4C, PPP4R3B, PRCP, PRDX1, PRDX2, PRDX3, PRDX4, PRDX5, PRDX6, PRG4, PRH2, PRKCSH, PRMT1, PRNP, PROCR, PROS1, PRR4, PRSS23, PRSS3, PSAP, PSAPL1, PSAT1, PSG5, PSMA1, PSMA2, PSMA3, PSMA4, PSMA5, PSMA6, PSMA7, PSMB1, PSMB2, PSMB3, PSMB4, PSMB5, PSMB6, PSMB7, PSMB8, PSMC2, PSMC3, PSMD11, PSMD13, PSMD14, PSMD2, PSMD3, PSMD6, PSMD9, PSME1, PTBP1, PTGDS, PTGES3, PTGFRN, PTGR1, PTK7, PTMA, PTMS, PTPRG, PTPRK, PTTG1IP, PTX3, PVR, PXDN, PYCARD, PYGB, PYGL, PYM1, PZP, QPCT, QSOX1, RAB10, RAB14, RAB1B, RAB23, RAB2A, RAB33B, RAB35, RAB5C, RAB6A, RAB7A, RAC1, RACK1, RAD23A, RAD23B, RALA, RAN, RANBP1, RANBP3, RANBP6, RAP1A, RAP1B, RAP2B, RARRES2, RARS1, RBM15, RBM8A, RBMX, RCC2, RCN1, RCN2, RCN3, RDH14, RDX, RECK, RERE, REXO2, RFTN1, RGS3, RHOA, RHOC, RHOG, RNASE4, RNASET2, RNH1, RNPEP, RO60, ROCK1, RP2, RPL10, RPL10A, RPL11, RPL12, RPL13, RPL13A, RPL14, RPL15, RPL17, RPL18, RPL18A, RPL19, RPL21, RPL22, RPL27A, RPL34, RPL38, RPL4, RPL5, RPL6, RPL7, RPL7A, RPLP0, RPLP1, RPLP2, RPN1, RPS10, RPS11, RPS12, RPS14, RPS16, RPS18, RPS19, RPS2, RPS20, RPS24, RPS28, RPS3, RPS3A, RPS4X, RPS5, RPS6, RPS6KA4, RPS7, RPS8, RPS9, RPSA, RRAS, RRAS2, RRBP1, RSU1, RTN3, RTN4, RTRAF, RUVBL1, RUVBL2, RWDD1, S100A10, S100A11, S100A13, S100A14, S100A16, S100A3, S100A4, S100A6, S100A7, S100A8, S100A9, S100P, SARS1, SBDS, SBSN, SCAMP3, SCARB2, SCGB1D2, SCP2, SCRG1, SCRN1, SDC1, SDC2, SDC4, SDCBP, SDF4, SDHA, SEC23A, SEC24C, SEC31A, SELENBP1, SELENOM, SEMA5A, SEMA7A, SEPTIN11, SEPTIN2, SEPTIN7, SEPTIN9, SERBP1, SERINC1, SERINC5, SERPINA1, SERPINA10, SERPINA12, SERPINA3, SERPINA7, SERPINB1, SERPINB12, SERPINB2, SERPINB3, SERPINB5, SERPINB6, SERPINB7, SERPINB8, SERPINC1, SERPIND1, SERPINE1, SERPINE2, SERPINF1, SERPINF2, SERPING1, SERPINH1, SET, SF1, SF3A1, SF3B1, SF3B3, SF3B4, SFN, SFPQ, SGCD, SGCE, SH2D3C, SH3BGRL, SH3BGRL3, SHISA4, SHISA5, SHMT1, SIAE, SIL1, SKP1, SLC16A1, SLC16A3, SLC1A4, SLC1A5, SLC25A12, SLC2A1, SLC35E1, SLC35F6, SLC38A2, SLC39A14, SLC3A2, SLC44A1, SLC44A2, SLC7A1, SLC7A5, SLIT3, SMS, SNRPD2, SNRPD3, SNRPE, SNX12, SNX14, SNX3, SNX9, SOD1, SOD2, SOD3, SPAG17, SPARC, SPOCK1, SPON1, SPON2, SPRR2E, SPRR3, SPTAN1, SPTBN1, SQSTM1, SRGN, SRI, SRM, SRP9, SRPX, SRPX2, SRSF1, SRSF2, SRSF3, SSB, SSBP1, SSC5D, ST13, STAM, STC2, STIP1, STK17A, STMN1, STMN2, STOM, STRAP, STX12, STX7, SUB1, SUMF2, SVEP1, SYNCRIP, SYNE2, SYT9, TAF15, TAGLN, TAGLN2, TAGLN3, TALDO1, TARS1, TBC1D5, TBCA, TCIRG1, TCP1, TENM3, TF, TFG, TFRC, TGFB1, TGFBI, TGM1, TGM3, TGM5, TGOLN2, THBS1, THBS2, THBS3, THOP1, THY1, TIMP1, TIMP2, TKT, TKTL2, TLN1, TMC4, TMED9, TMEM106B, TMEM119, TMEM121B, TMPO, TMSB4X, TNC, TNFAIP6, TNFRSF11B, TNFRSF12A, TNRC18, TNXB, TOGARAM1, TOM1, TP53BP1, TP53I3, TPBG, TPD52L2, TPI1, TPM1, TPM2, TPM3, TPM4, TPP1, TPP2, TPT1, TRANK1, TRIM28, TSG101, TSN, TSPAN14, TSPAN3, TSPAN4, TSPAN9, TTLL6, TTN, TTR, TTYH3, TUBA1A, TUBA1B, TUBA1C, TUBA4A, TUBB, TUBB4B, TUBB6, TUFM, TWF1, TXN, TXN2, TXNDC12, TXNDC17, TXNDC5, TXNL1, TXNRD1, U2AF2, UBA1, UBAP2L, UBE2I, UBE2K, UBE2L3, UBE2N, UBE2V2, UBQLN1, UCHL1, UCHL3, UFC1, UFM1, UGDH, UGGT1, UGP2, ULBP2, UPF2, USP14, USP5, VAMP3, VASN, VAT1, VBP1, VCAN, VCL, VCP, VDAC1, VEGFA, VEGFC, VIM, VIT, VPS26A, VPS26B, VPS35, VSIG8, VTA1, VTN, WARS1, WASHC5, WASL, WDR1, XPNPEP1, XPO1, XRCC5, XRCC6, XYLT1, YARS1, YBX1, YIPF3, YKT6, YRDC, YWHAB, YWHAE, YWHAG, YWHAH, YWHAQ, YWHAZ, ZG16B, ZNF518A, ZYX

Column: Table4.xlsx-CM_and_evs_DMEM_Venn_table-T_Leading_id
Genes (1491): A1BG, A2M, A2ML1, AARS1, ABCB6, ABHD14B, ABI3BP, ABRACL, ACAA2, ACLY, ACP1, ACP2, ACTA2, ACTB, ACTBL2, ACTG1, ACTN1, ACTN2, ACTN3, ACTN4, ACTR2, ACTR3, ADA, ADAM10, ADAM12, ADAM17, ADAM9, ADAMTS12, ADAMTS2, ADAMTS20, ADAMTS7, ADAMTSL1, ADAR, ADGRE5, ADH5, ADIPOQ, ADM, ADSS2, AEBP1, AFM, AFP, AGA, AGRN, AHCY, AHNAK, AHNAK2, AHR, AHSA1, AHSG, AK1, AK2, AKAP12, AKR1A1, AKR1B1, AKR1C3, ALAD, ALB, ALCAM, ALDH16A1, ALDH1A3, ALDH5A1, ALDH9A1, ALDOA, ALDOC, ALOX12B, ALOXE3, ALYREF, AMY1A, ANGPTL2, ANKHD1, ANP32A, ANP32B, ANPEP, ANTXR1, ANXA1, ANXA11, ANXA2, ANXA4, ANXA5, ANXA6, ANXA7, AP1M1, AP2A1, AP2B1, AP2M1, AP2S1, APEH, APEX1, API5, APLP2, APOA1, APOB, APOC3, APOD, APOH, APP, APRT, ARCN1, ARF3, ARF4, ARG1, ARHGAP1, ARHGDIA, ARL8B, ARPC1B, ARPC2, ARPC3, ARPC4, ARPC5L, ARSA, ARSB, ASAH1, ASNS, ASPH, ASPN, ASPRV1, ATG2A, ATIC, ATOX1, ATP1A1, ATP1B3, ATP2B1, ATP2B4, ATP5F1A, ATP5F1B, ATP6AP1, ATP6AP2, ATP6V0D1, ATP6V1B2, ATRN, AXL, AZGP1, B2M, B4GALT1, B4GAT1, BAG2, BAG3, BANF1, BASP1, BCAT1, BGN, BLMH, BLNK, BMP1, BMPER, BOLA2B, BSG, BST1, BTD, BZW1, C16orf82, C1QB, C1QBP, C1QTNF3, C1QTNF5, C1R, C1RL, C1S, C2, C3, C4B_2, C5, C9, CACYBP, CAD, CALB2, CALD1, CALHM5, CALM3, CALML3, CALML5, CALR, CALU, CAND1, CANT1, CANX, CAP1, CAPG, CAPN1, CAPN2, CAPNS1, CAPRIN1, CAPZA1, CAPZB, CARS1, CASK, CASP14, CASS4, CAST, CAT, CAV1, CAVIN1, CAVIN3, CBR1, CC2D2B, CCDC124, CCDC80, CCL2, CCN1, CCN2, CCN5, CCT2, CCT3, CCT4, CCT5, CCT6A, CCT7, CCT8, CD109, CD151, CD248, CD44, CD47, CD55, CD59, CD63, CD81, CD9, CD99, CD99L2, CDC27, CDC37, CDC42, CDH11, CDH13, CDH2, CDK19, CDSN, CDV3, CEMIP, CEP131, CFAP45, CFB, CFD, CFH, CFI, CFL1, CFL2, CHCHD3, CHID1, CHPF, CIRBP, CKAP4, CLDN11, CLEC11A, CLEC3B, CLIC1, CLIC4, CLN5, CLP1, CLPP, CLPX, CLSTN1, CLTA, CLTB, CLTC, CLU, CMPK1, CNDP2, CNN2, CNN3, CNOT12, CNPY2, CNTN3, COL10A1, COL11A1, COL11A2, COL12A1, COL13A1, COL14A1, COL15A1, COL16A1, COL18A1, COL1A1, COL1A2, COL23A1, COL2A1, COL3A1, COL4A1, COL4A2, COL4A4, COL4A5, COL5A1, COL5A2, COL5A3, COL6A1, COL6A2, COL6A3, COL6A5, COL7A1, COL8A1, COL9A1, COLEC12, COLGALT1, COLGALT2, COMP, COPA, COPB1, COPB2, COPE, COPS2, COPS6, COPZ1, CORO1C, COTL1, COX17, CP, CPA4, CPE, CPNE1, CPNE3, CPQ, CRABP2, CRELD2, CRK, CRKL, CRTAP, CRYZ, CS, CSE1L, CSF1, CSPG4, CST1, CST3, CST6, CSTA, CSTB, CTBS, CTDSP2, CTH, CTHRC1, CTNNA1, CTNNB1, CTNND1, CTSA, CTSB, CTSC, CTSD, CTSF, CTSH, CTSL, CTSV, CTSZ, CUTA, CXCL12, CYB5R3, CYCS, CYFIP1, CZIB, DAG1, DARS1, DBI, DBN1, DCD, DCN, DCTN2, DDAH1, DDAH2, DDB1, DDT, DDX23, DDX39B, DEFA1B, DENND2A, DERA, DHX57, DKK1, DKK3, DLD, DLST, DMBT1, DNAJB11, DNAJC3, DNAJC8, DNASE2, DNM1, DNPEP, DPF2, DPP3, DPP4, DPP7, DPT, DPYSL2, DPYSL3, DSC1, DSC3, DSG1, DSP, DST, DSTN, DYNC1H1, DYNC1I2, DYNC1LI2, DYRK4, ECH1, ECHS1, ECI1, ECM1, EDEM2, EDIL3, EEF1A1, EEF1B2, EEF1D, EEF1G, EEF2, EFEMP1, EFEMP2, EFHD2, EHD1, EHD2, EHD4, EIF1AX, EIF2A, EIF2B4, EIF2S1, EIF2S2, EIF3B, EIF3C, EIF3H, EIF3L, EIF4A1, EIF4B, EIF4EBP1, EIF4G1, EIF4H, EIF5A, ELN, ELOB, ELOC, EMILIN1, EMILIN2, EML6, ENG, ENO1, ENOPH1, ENPP1, ENPP2, EPB41L2, EPB41L3, EPHA2, EPPK1, EPRS1, EPS8L2, ERAP1, ERO1A, ERP29, ERP44, ETFA, EVA1A, EVPL, EWSR1, EXT1, EXT2, EXTL2, EZR, F10, F5, FABP5, FAH, FAHD1, FAM184B, FAM20A, FAM3C, FAP, FARP1, FASN, FAT1, FBLN1, FBLN2, FBLN5, FBN1, FBN2, FDPS, FECH, FERMT2, FGA, FGD6, FGF7, FGFR1, FH, FKBP10, FKBP14, FKBP1A, FKBP2, FKBP3, FKBP4, FKBP7, FKBP9, FLG, FLG2, FLNA, FLNB, FLNC, FLOT1, FLOT2, FMOD, FN1, FNDC1, FRMPD1, FSCN1, FST, FSTL1, FTH1, FUBP1, FUBP3, FUCA2, FUS, FZR1, G3BP1, G3BP2, G6PD, GAA, GALNS, GALNT1, GALNT10, GALNT2, GALNT5, GANAB, GAPDH, GARS1, GAS6, GBA1, GBE1, GC, GDF6, GDI1, GDI2, GDPD3, GFOD2, GFPT1, GGCT, GGH, GLA, GLB1, GLIPR2, GLO1, GLOD4, GLRX, GLRX3, GLUD1, GLUL, GM2A, GMFB, GNA11, GNA13, GNAI2, GNAI3, GNAS, GNB1, GNB2, GNG12, GNPDA1, GNPTG, GNS, GOLM1, GOT1, GOT2, GPC1, GPI, GPNMB, GREM1, GRN, GSDMA, GSN, GSR, GSS, GSTO1, GSTP1, GYG1, H1-4, H1-5, H2AC20, H2BC26, H2BC9, H3-3B, H3-7, H4C16, H6PD, HAL, HAPLN1, HAPLN3, HARS1, HAS2, HBA2, HBB, HDGF, HDGFL3, HEBP2, HEG1, HEPH, HEXA, HEXB, HGS, HK1, HLA-A, HLA-C, HMCN1, HMGA1, HMGB1, HMGB2, HMGN2, HNRNPA1, HNRNPA2B1, HNRNPA3, HNRNPAB, HNRNPC, HNRNPD, HNRNPDL, HNRNPF, HNRNPH1, HNRNPK, HNRNPR, HNRNPU, HNRNPUL2, HOATZ, HP, HPCA, HPRT1, HPX, HRNR, HSD17B10, HSP90AA1, HSP90AB1, HSP90B1, HSPA13, HSPA1B, HSPA4, HSPA5, HSPA8, HSPA9, HSPB1, HSPD1, HSPE1, HSPG2, HSPH1, HTRA1, HYOU1, IDE, IDH1, IDH2, IFITM3, IFT25, IGF1R, IGF2R, IGFBP3, IGFBP4, IGFBP5, IGFBP6, IGFBP7, IGSF8, IL1RAP, IL6, ILF2, ILF3, IMP4, IMPDH2, INHBA, INO80, INS, IPO5, IPO7, IQGAP1, ISLR, ITGA11, ITGA2, ITGA3, ITGA4, ITGA5, ITGAV, ITGB1, ITGB2, ITGB5, ITGB6, ITGBL1, ITIH1, ITIH2, ITIH3, IVL, JAKMIP3, JCHAIN, JPT1, JPT2, JUP, KANK1, KARS1, KATNA1, KCTD12, KHSRP, KIAA0319L, KIF3A, KITLG, KLK7, KPLCE, KPNA3, KPNB1, KPRP, KREMEN2, KRT1, KRT10, KRT13, KRT14, KRT15, KRT16, KRT17, KRT19, KRT2, KRT23, KRT24, KRT25, KRT27, KRT31, KRT32, KRT33A, KRT33B, KRT34, KRT4, KRT5, KRT6A, KRT6B, KRT71, KRT72, KRT74, KRT76, KRT77, KRT78, KRT79, KRT80, KRT82, KRT85, KRT86, KRT9, KRTAP16-1, KRTAP3-1, LACRT, LAMA1, LAMA2, LAMA4, LAMB1, LAMB2, LAMC1, LAMP1, LAMP2, LAMTOR1, LAMTOR3, LAMTOR5, LASP1, LCN1, LDHA, LDHAL6B, LDHB, LGALS1, LGALS3, LGALS3BP, LGALS7B, LGMN, LILRB5, LIN7C, LIPA, LMAN2, LMCD1, LMNA, LMNB1, LMNB2, LMO7, LMTK1, LORICRIN, LOX, LOXL1, LOXL2, LPAR1, LPP, LRG1, LRP1, LRPAP1, LRRC15, LRRFIP1, LTA4H, LTBP1, LTBP2, LTF, LUM, LYPD3, LYST, LYZ, MACF1, MACROH2A1, MAGOH, MAMDC2, MAN1A1, MAN1B1, MAN2A1, MAN2B2, MANBA, MANF, MAP1A, MAP1B, MAP1LC3B, MAP4, MAP4K4, MAPK1, MAPK15, MAPRE1, MARCKS, MARCKSL1, MASP1, MAT2A, MCCC1, MCFD2, MDH1, MDH2, ME1, MEGF8, METRNL, MFAP2, MFAP4, MFAP5, MFGE8, MFSD1, MGAT1, MGAT2, MIEN1, MIF, MME, MMP1, MMP11, MMP14, MMP19, MMP2, MMP3, MOB1B, MOXD1, MPZL1, MRC2, MRGPRF, MSN, MT1E, MTAP, MTDH, MTPN, MUC5AC, MUCL1, MVP, MXRA5, MXRA7, MXRA8, MYADM, MYDGF, MYH9, MYL12B, MYL6, MYLK2, MYO10, MYO1C, MYO5B, MYOF, MYT1L, NAA15, NACA, NAGK, NAGLU, NANS, NARS1, NAXE, NBL1, NCCRP1, NCSTN, NDNF, NDST1, NEDD8, NENF, NEO1, NES, NFASC, NIBAN1, NIBAN2, NID1, NID2, NIF3L1, NIPSNAP3A, NLN, NME1, NME2, NNMT, NOMO1, NONO, NOP2, NPC1, NPC2, NPEPPS, NPM1, NRAS, NRDC, NRP1, NRP2, NSFL1C, NT5E, NUCB1, NUCB2, NUCKS1, NUCLEOLIN, NUDC, NUDT13, NUDT5, NUTF2, OAF, OGN, OLFM1, OLFML1, OLFML2B, OLFML3, OMD, ORM1, OS9, OTUB1, OXCT1, P3H1, P4HA1, P4HA2, P4HB, PA2G4, PABPC1, PAFAH1B1, PAFAH1B2, PAICS, PAM, PAMR1, PAPPA, PARK7, PARP4, PARVA, PC, PCBP1, PCBP2, PCDH18, PCDHA8, PCMTD2, PCNA, PCOLCE, PCSK5, PCSK9, PCYOX1, PDAP1, PDCD5, PDCD6, PDCD6IP, PDGFD, PDGFRB, PDGFRL, PDIA3, PDIA4, PDIA6, PEA15, PEBP1, PEPD, PFAS, PFDN4, PFKP, PFN1, PFN2, PGAM1, PGD, PGK1, PGLS, PGM1, PGM2, PGM3, PHGDH, PI16, PICALM, PIGR, PIK3IP1, PIN4, PIP, PITPNB, PKD2L1, PKM, PKP1, PLA2G15, PLAU, PLAUR, PLBD2, PLEC, PLIN3, PLOD1, PLOD2, PLOD3, PLP2, PLPP3, PLS3, PLSCR3, PLTP, PLXDC2, PLXNB2, PM20D1, PNP, PODN, POF1B, POFUT1, POFUT4, POPDC1, POSTN, PPA1, PPARD, PPIA, PPIB, PPIC, PPIL1, PPIL3, PPL, PPP1CB, PPP1R14B, PPP1R3F, PPP2CB, PPP2R1A, PPP3R1, PPP4C, PPP4R3B, PRCP, PRDX1, PRDX2, PRDX3, PRDX4, PRDX5, PRDX6, PRG4, PRH2, PRKCSH, PRMT1, PRNP, PROCR, PROS1, PRR4, PRSS23, PRSS3, PSAP, PSAPL1, PSAT1, PSG5, PSMA1, PSMA2, PSMA3, PSMA4, PSMA5, PSMA6, PSMA7, PSMB1, PSMB2, PSMB3, PSMB4, PSMB5, PSMB6, PSMB7, PSMB8, PSMC2, PSMC3, PSMD11, PSMD13, PSMD14, PSMD2, PSMD3, PSMD6, PSMD9, PSME1, PTBP1, PTGDS, PTGES3, PTGFRN, PTGR1, PTK7, PTMA, PTMS, PTPRG, PTPRK, PTTG1IP, PTX3, PVR, PXDN, PYCARD, PYGB, PYGL, PYM1, PZP, QPCT, QSOX1, RAB10, RAB11B, RAB14, RAB1B, RAB23, RAB2A, RAB33B, RAB35, RAB5C, RAB6A, RAB7A, RAC1, RACK1, RAD23A, RAD23B, RALA, RAN, RANBP1, RANBP3, RANBP6, RAP1A, RAP1B, RAP1GAP, RAP2B, RARRES2, RARS1, RBM15, RBM8A, RBMX, RCC2, RCN1, RCN2, RCN3, RDH14, RDX, RECK, RERE, REXO2, RFTN1, RGS3, RHOA, RHOC, RHOG, RNASE4, RNASET2, RNH1, RNPEP, RO60, ROCK1, RP2, RPL10, RPL10A, RPL11, RPL12, RPL13, RPL13A, RPL14, RPL15, RPL17, RPL18, RPL18A, RPL19, RPL21, RPL22, RPL27A, RPL34, RPL38, RPL4, RPL5, RPL6, RPL7, RPL7A, RPLP0, RPLP1, RPLP2, RPN1, RPS10, RPS11, RPS12, RPS14, RPS16, RPS18, RPS19, RPS2, RPS20, RPS24, RPS28, RPS3, RPS3A, RPS4X, RPS5, RPS6, RPS6KA4, RPS7, RPS8, RPS9, RPSA, RRAS, RRAS2, RRBP1, RSU1, RTN3, RTN4, RTRAF, RUVBL1, RUVBL2, RWDD1, S100A10, S100A11, S100A13, S100A14, S100A16, S100A3, S100A4, S100A6, S100A7, S100A8, S100A9, S100P, SAR1A, SARS1, SBDS, SBSN, SCAMP3, SCARB2, SCGB1D2, SCP2, SCRG1, SCRN1, SDC1, SDC2, SDC4, SDCBP, SDF4, SDHA, SEC23A, SEC24C, SEC31A, SELENBP1, SELENOM, SEMA5A, SEMA7A, SEPTIN11, SEPTIN2, SEPTIN7, SEPTIN9, SERBP1, SERINC1, SERINC5, SERPINA1, SERPINA10, SERPINA12, SERPINA3, SERPINA7, SERPINB1, SERPINB12, SERPINB2, SERPINB3, SERPINB5, SERPINB6, SERPINB7, SERPINB8, SERPINC1, SERPIND1, SERPINE1, SERPINE2, SERPINF1, SERPINF2, SERPING1, SERPINH1, SET, SF1, SF3A1, SF3B1, SF3B3, SF3B4, SFN, SFPQ, SGCD, SGCE, SH2D3C, SH3BGRL, SH3BGRL3, SHISA4, SHISA5, SHMT1, SIAE, SIL1, SKP1, SLC16A1, SLC16A3, SLC1A4, SLC1A5, SLC25A12, SLC2A1, SLC2A14, SLC35E1, SLC35F6, SLC38A2, SLC39A14, SLC3A2, SLC44A1, SLC44A2, SLC7A1, SLC7A5, SLIT3, SMS, SNRPD2, SNRPD3, SNRPE, SNRPN, SNX12, SNX14, SNX3, SNX9, SOD1, SOD2, SOD3, SPAG17, SPARC, SPOCK1, SPON1, SPON2, SPRR1A, SPRR2E, SPRR3, SPTAN1, SPTBN1, SQSTM1, SRGN, SRI, SRM, SRP9, SRPX, SRPX2, SRSF1, SRSF2, SRSF3, SSB, SSBP1, SSC5D, ST13, STAM, STC2, STIP1, STK17A, STMN1, STMN2, STOM, STRAP, STX12, STX7, SUB1, SUMF2, SUMO2, SVEP1, SYNCRIP, SYNE2, SYT9, TAF15, TAGLN, TAGLN2, TAGLN3, TALDO1, TARS1, TBC1D5, TBCA, TCIRG1, TCP1, TENM3, TF, TFG, TFRC, TGFB1, TGFBI, TGM1, TGM3, TGM5, TGOLN2, THBS1, THBS2, THBS3, THOP1, THY1, TIMP1, TIMP2, TKT, TKTL2, TLN1, TMC4, TMED9, TMEM106B, TMEM119, TMEM121B, TMPO, TMSB4X, TNC, TNFAIP6, TNFRSF11B, TNFRSF12A, TNRC18, TNXB, TOGARAM1, TOM1, TP53BP1, TP53I3, TPBG, TPD52L2, TPI1, TPM1, TPM2, TPM3, TPM4, TPP1, TPP2, TPT1, TRANK1, TRIM28, TSG101, TSN, TSPAN14, TSPAN3, TSPAN4, TSPAN9, TTLL6, TTN, TTR, TTYH3, TUBA1A, TUBA1B, TUBA1C, TUBA4A, TUBB, TUBB4B, TUBB6, TUFM, TWF1, TXN, TXN2, TXNDC12, TXNDC17, TXNDC5, TXNL1, TXNRD1, U2AF2, UBA1, UBAP2L, UBC, UBE2I, UBE2K, UBE2L3, UBE2N, UBE2V2, UBQLN1, UCHL1, UCHL3, UFC1, UFM1, UGDH, UGGT1, UGP2, ULBP2, UPF2, USP14, USP5, VAMP3, VASN, VAT1, VBP1, VCAN, VCL, VCP, VDAC1, VEGFA, VEGFC, VIM, VIT, VPS26A, VPS26B, VPS35, VSIG8, VTA1, VTN, WARS1, WASHC2A, WASHC5, WASL, WDR1, XPNPEP1, XPO1, XRCC5, XRCC6, XYLT1, YARS1, YBX1, YIPF3, YKT6, YRDC, YWHAB, YWHAE, YWHAG, YWHAH, YWHAQ, YWHAZ, ZG16B, ZNF518A, ZYX

Column: Table1.xlsx-evs_brew_vs_dmem_volcano_plot-Genes
Genes (1093): A1BG, A2M, A2ML1, AARS1, ABCB6, ABCC1, ABI3BP, ACAA2, ACLY, ACP2, ACTB, ACTBL2, ACTG1, ACTN1, ACTN2, ACTN4, ACTR2, ACTR3, ADAM10, ADAMTS12, ADAMTS7, ADAMTSL1, ADGRE5, ADH5, AEBP1, AFM, AFP, AGA, AGRN, AHCY, AHNAK, AHR, AHSG, AKR1A1, ALAD, ALB, ALCAM, ALDH16A1, ALDH5A1, ALDH9A1, ALDOA, ALDOC, ALOX12B, ALOXE3, AMPD2, ANGPT1, ANGPTL2, ANPEP, ANTXR1, ANXA1, ANXA11, ANXA2, ANXA4, ANXA5, ANXA6, ANXA7, AP1B1, AP1M1, AP2A1, AP2B1, AP2M1, APCS, APEH, APEX1, APOA1, APOA2, APOC3, APOD, APOE, APOH, APP, ARCN1, ARF4, ARF6, ARG1, ARHGAP1, ARHGDIA, ARL8B, ARPC1B, ARPC2, ARPC3, ARPC4, ARPC5, ARSA, ASAH1, ASL, ASNS, ASPN, ASPRV1, ATIC, ATP1A1, ATP1B3, ATP2B4, ATP5F1A, ATP5F1B, ATP6V0D1, ATP6V1B2, ATRN, AXL, AZGP1, B2M, B4GALT1, BAG2, BASP1, BGN, BLMH, BMP1, BSG, BST1, BTD, C16orf82, C1QA, C1QB, C1QBP, C1QC, C1QTNF3, C1R, C1RL, C1S, C3, C4BPA, CACNA2D1, CAD, CALD1, CALHM5, CALML3, CALML5, CALR, CALU, CAND1, CAP1, CAPG, CAPN1, CAPN2, CAPNS1, CAPZA1, CAPZB, CARS1, CASK, CASP14, CAT, CAV1, CBR1, CC2D2B, CCDC80, CCN1, CCN2, CCT2, CCT3, CCT4, CCT5, CCT6A, CCT6B, CCT7, CCT8, CD109, CD151, CD177, CD248, CD276, CD44, CD47, CD55, CD59, CD63, CD81, CD82, CD9, CD99, CD99L2, CDC42, CDH11, CDH13, CDH2, CDSN, CEMIP, CFAP45, CFH, CFL1, CHMP6, CHP1, CLDN11, CLEC11A, CLIC1, CLIC4, CLPP, CLPX, CLSTN1, CLTC, CLU, CNDP2, CNN2, CNN3, CNP, COL10A1, COL11A1, COL12A1, COL14A1, COL15A1, COL16A1, COL18A1, COL1A1, COL1A2, COL2A1, COL3A1, COL4A1, COL4A2, COL5A1, COL5A2, COL5A3, COL6A1, COL6A2, COL6A3, COL6A5, COL7A1, COL8A1, COMP, COPA, COPB1, COPB2, COPE, COPG1, COPS2, COPS3, COPS4, COPS5, COPS6, COPS7A, COPS8, CORO1B, CORO1C, CP, CPA4, CPE, CPNE1, CPNE3, CPQ, CRTAP, CSF1, CSPG4, CST3, CST6, CSTA, CSTB, CTH, CTHRC1, CTNNA1, CTNNB1, CTNND1, CTSA, CTSB, CTSC, CTSD, CTSH, CTSL, CTSV, CTSZ, CYCS, CYFIP1, DAG1, DARS1, DBI, DCD, DCN, DCTN2, DDAH1, DDAH2, DDB1, DDR2, DERA, DHX57, DKK3, DLD, DLG1, DLST, DMBT1, DNPEP, DPP3, DPP4, DPT, DPYSL2, DPYSL3, DSC1, DSC3, DSG1, DSP, DSTN, DTX3L, DYNC1H1, ECH1, ECHS1, ECM1, EDIL3, EEF1A1, EEF1B2, EEF1D, EEF1G, EEF2, EFEMP1, EFEMP2, EGFR, EHD1, EHD2, EHD4, EIF2S3, EIF3A, EIF3B, EIF3F, EIF3H, EIF3L, EIF4A1, EIF5A, EMILIN1, EMILIN2, ENG, ENO1, ENPP1, ENPP2, EPB41L2, EPB41L3, EPHA2, EPHB3, EPPK1, EPRS1, ERAP1, ERP44, ETF1, ETFA, EVA1A, EVPL, EWSR1, EXT1, EXT2, EXTL2, EZR, FABP5, FAH, FAM184B, FAP, FARP1, FAS, FASN, FAT1, FAT4, FBLN1, FBLN2, FBLN5, FBN1, FBN2, FDPS, FERMT2, FGA, FGB, FH, FKBP10, FKBP4, FKBP9, FLG, FLG2, FLNA, FLNB, FLNC, FLOT1, FLOT2, FLRT2, FN1, FNDC1, FSCN1, FST, FSTL1, FSTL3, FTH1, FTL, FZD7, G6PD, GAA, GALNS, GALNT10, GALNT2, GALNT5, GANAB, GAPDH, GARS1, GAS6, GBA1, GBE1, GC, GDI1, GDI2, GDPD3, GGCT, GGH, GJA1, GLB1, GLG1, GLIPR2, GLO1, GLUD1, GLUL, GM2A, GMPPB, GNA11, GNA13, GNAI2, GNAI3, GNAS, GNB1, GNB2, GNG12, GNG5, GNPDA1, GNS, GOLGA7, GOLM1, GOT1, GOT2, GPC1, GPI, GPNMB, GPS1, GREM1, GRN, GSDMA, GSN, GSR, GSS, GSTO1, GSTP1, GYG1, H1-4, H1-5, H2BC26, H3-7, H4C16, H6PD, HAL, HAPLN1, HAPLN3, HARS1, HAS2, HBA2, HBB, HDGFL3, HEG1, HEXA, HEXB, HGS, HLA-A, HLA-C, HMCN1, HNRNPA1, HNRNPA2B1, HNRNPC, HNRNPK, HP, HPRT1, HPX, HRG, HRNR, HSP90AA1, HSP90AB1, HSP90B1, HSPA13, HSPA4, HSPA5, HSPA8, HSPB1, HSPD1, HSPE1, HSPG2, HSPH1, HTRA1, HYOU1, IDE, IDH1, IFITM3, IGF2R, IGFBP3, IGFBP4, IGFBP6, IGFBP7, IGSF8, IL1RAPL1, ILF2, ILF3, IMPDH2, INHBA, IPO5, IPO9, IQGAP1, ISLR, ITGA11, ITGA2, ITGA3, ITGA4, ITGA5, ITGAV, ITGB1, ITGB5, ITGBL1, ITIH1, ITIH2, IVL, JCHAIN, JUP, KARS1, KCTD12, KIF5B, KLK7, KNG1, KPLCE, KPNA4, KPNB1, KPRP, KRAS, KRT1, KRT10, KRT13, KRT14, KRT15, KRT16, KRT17, KRT19, KRT2, KRT23, KRT24, KRT25, KRT27, KRT31, KRT32, KRT33A, KRT33B, KRT34, KRT4, KRT5, KRT6A, KRT6B, KRT71, KRT72, KRT77, KRT78, KRT79, KRT80, KRT82, KRT85, KRT86, KRT9, KRTAP16-1, KRTAP3-1, LACRT, LAMA1, LAMA2, LAMA4, LAMB1, LAMB2, LAMC1, LAMP1, LAMP2, LAMTOR1, LAMTOR3, LAMTOR5, LAP3, LCN1, LDHA, LDHAL6B, LDHB, LDLR, LGALS1, LGALS3, LGALS3BP, LGALS7B, LIN7C, LMAN2, LMNA, LORICRIN, LOX, LOXL1, LOXL2, LPA, LPAR1, LRG1, LRP1, LRPAP1, LRRC15, LRRC17, LTA4H, LTBP1, LTBP2, LTBP3, LTF, LUM, LYPD3, LYZ, MACF1, MAMDC2, MAN1A1, MAN2A1, MAN2B1, MANBA, MAP4K4, MARCKS, MASP1, MAT2A, MAT2B, MCCC1, MDH1, MDH2, ME1, MEGF8, MFAP2, MFAP4, MFAP5, MFGE8, MFSD1, MIF, MME, MMP1, MMP14, MMP2, MMP3, MOB1B, MOXD1, MPZL1, MRC2, MRGPRF, MSN, MTAP, MUCL1, MVB12A, MVP, MXRA5, MXRA8, MYADM, MYDGF, MYH9, MYL6, MYO1B, MYO1C, MYOF, NACA, NAGK, NAGLU, NAP1L1, NAP1L4, NCCRP1, NCKAP1, NCSTN, NIBAN1, NIBAN2, NID1, NID2, NIF3L1, NME1, NME2, NNMT, NPC1, NPC2, NPEPL1, NPEPPS, NPM1, NRAS, NRP1, NRP2, NT5E, NTM, NUCB1, NUCB2, NUCLEOLIN, NUDT5, NUTF2, OGN, OLFML2B, OLFML3, OMD, ORM1, ORM2, P3H1, P4HB, PABPC1, PAFAH1B1, PAICS, PAMR1, PAPPA, PARK7, PARP4, PC, PCBP1, PCBP2, PCDHA8, PCOLCE, PCSK9, PCYOX1, PDCD6, PDCD6IP, PDGFD, PDGFRB, PDGFRL, PDIA3, PDIA4, PDIA6, PEBP1, PEPD, PFAS, PFDN2, PFN1, PGAM1, PGD, PGK1, PGLYRP2, PGRMC1, PHGDH, PIGR, PIP, PKM, PKP1, PLAU, PLAUR, PLBD2, PLEC, PLIN3, PLOD1, PLOD2, PLOD3, PLP2, PLPP3, PLS3, PLSCR3, PLTP, PLXDC2, PLXNB2, PM20D1, PNP, PODN, POF1B, POPDC1, POSTN, PPIA, PPIB, PPL, PRCP, PRDX1, PRDX2, PRDX3, PRDX4, PRDX5, PRDX6, PRH2, PRKCSH, PRMT1, PRNP, PROCR, PRPF19, PRR4, PRSS23, PRSS3, PSAP, PSAPL1, PSAT1, PSMA1, PSMA2, PSMA3, PSMA4, PSMA5, PSMA6, PSMA7, PSMB1, PSMB10, PSMB2, PSMB3, PSMB4, PSMB5, PSMB6, PSMB7, PSMB8, PSMB9, PSMC1, PSMC2, PSMC3, PSMC4, PSMC5, PSMC6, PSMD1, PSMD11, PSMD12, PSMD13, PSMD14, PSMD2, PSMD3, PSMD6, PTGDS, PTGFRN, PTK7, PTMA, PTPRK, PTTG1IP, PTX3, PVR, PXDN, PYGB, PZP, QPRT, QSOX1, RAB10, RAB11B, RAB13, RAB14, RAB1A, RAB23, RAB2A, RAB33B, RAB35, RAB5C, RAB6A, RAB7A, RAB8A, RAB8B, RAC1, RACK1, RALA, RALB, RAN, RAP1A, RAP1B, RAP2B, RARRES2, RARS1, RCN1, RCN3, RDH14, RDX, RECK, REXO2, RFTN1, RHOA, RHOC, RHOG, RNH1, RNPEP, RO60, RP2, RPL10A, RPL11, RPL12, RPL13, RPL18, RPL22, RPL7, RPLP0, RPLP1, RPLP2, RPS11, RPS12, RPS16, RPS18, RPS2, RPS25, RPS28, RPS3, RPS4X, RPS5, RPS6, RPS8, RPS9, RPSA, RRAS, RRAS2, RRBP1, RSU1, RTN3, RTN4, RUVBL1, RUVBL2, S100A10, S100A11, S100A13, S100A14, S100A16, S100A3, S100A4, S100A6, S100A7, S100A8, S100A9, S100P, SARS1, SBSN, SCAMP3, SCARB2, SCGB1D2, SDC1, SDC2, SDC4, SDCBP, SDHA, SEC23A, SEC24C, SEC24D, SEC31A, SELENBP1, SEMA5A, SEMA7A, SEPTIN11, SEPTIN2, SEPTIN7, SEPTIN9, SERINC1, SERINC5, SERPINA1, SERPINA12, SERPINB12, SERPINB3, SERPINB5, SERPINB6, SERPINB7, SERPINB8, SERPINC1, SERPINE1, SERPINE2, SERPINF1, SERPING1, SERPINH1, SET, SF3B3, SFN, SFPQ, SFRP2, SGCB, SGCD, SH2D3C, SH3BGRL3, SHISA4, SHMT1, SIAE, SIRPA, SLC16A1, SLC16A3, SLC1A4, SLC1A5, SLC2A1, SLC31A1, SLC35F6, SLC38A2, SLC38A5, SLC39A10, SLC39A14, SLC3A2, SLC44A1, SLC44A2, SLC7A1, SLC7A5, SLIT2, SNAP23, SNRPD1, SNRPD2, SNRPD3, SNRPE, SNRPF, SOD1, SOD2, SPAG17, SPARC, SPOCK1, SPON1, SPON2, SPRR2E, SPRR3, SPTAN1, SPTBN1, SRGN, SRI, SRM, SRPX, SRSF1, SRSF3, SSBP1, SSC5D, STAM, STC2, STIP1, STK17A, STOM, STX12, STX4, STX7, STXBP3, SUB1, SVEP1, SYT9, TAGLN, TAGLN2, TALDO1, TARS1, TAX1BP3, TBC1D5, TCIRG1, TCP1, TENM2, TENM3, TF, TFG, TFRC, TGFB1, TGFBI, TGM1, TGM3, TGM5, THBS1, THBS2, THBS3, THY1, TIMP1, TIMP2, TIMP3, TKT, TKTL2, TLN1, TMED9, TMEM106B, TMEM119, TMSB4X, TNC, TNFAIP6, TNXB, TOLLIP, TP53BP1, TPBG, TPI1, TPM1, TPM2, TPM3, TPM4, TPP1, TPP2, TPT1, TRANK1, TSG101, TSN, TSNAX, TSPAN14, TSPAN3, TSPAN4, TSPAN5, TSPAN6, TSPAN9, TTR, TTYH3, TUBA1A, TUBA4A, TUBB, TUBB4B, TUFM, TXN, TXNDC17, TXNDC5, TXNRD1, UBA1, UBE2N, UCHL1, UGDH, UGGT1, UGP2, USP5, VAMP3, VAMP5, VASN, VAT1, VCAN, VCL, VCP, VDAC1, VIM, VPS26A, VPS28, VPS35, VPS37B, VSIG8, VTN, WARS1, WDR1, XPNPEP1, XRCC5, XRCC6, XYLT1, YBX1, YKT6, YWHAB, YWHAE, YWHAG, YWHAH, YWHAQ, YWHAZ, ZG16B, ZYX
